Paper: PMC11111684
Gene lists read by software from the paper's tables and supplementary files (Rummagene). Names were converted to human gene symbols, whatever the organism studied; row order is not kept.

Column: 41467_2024_48153_MOESM4_ESM.xlsx-Supplementary_Data_1-Unnamed_2
Genes (186): PARP10, ZSCAN2, PLCB2, B3GAT1, PITPNM2, UBE4A, FANCA, NT5C2, CDK2AP1, TTYH3, STAG1, RPL12, BAG6, ATAT1, AGPAT1, CCDC25, KDM4A, STIMATE, PRKD3, RPLP2, WDR73, UBTF, SKIC2, LY6H, ZSCAN9, RABEP1, TMED4, TNXB, TRIM27, ATG13, CHRNA2, PTBP2, SPATS2L, GABRA2, ASB3, KCNN3, MAU2, EHMT2, RNASEH2C, HAPLN4, CENPM, NDUFA6, MAPT, EP300, LRRC37A, PIDD1, MRPS30, PLEC, DAXX, ZDHHC2, LYZL4, ID1, PPIP5K1, LCMT2, DOC2A, CORO1A, GIGYF2, UFSP1, ATXN7, PGBD1, SPCS1, CYP2D6, SCAND3, PPT2, ELAC2, SNAP91, WHR1, ZNF276, SYNGAP1, STK4, TRIM26, ARL3, SZT2, YWHAB, HSPD1, GRINA, STAB1, NEGR1, ZBTB22, B3GLCT, ZNF184, SNX19, NMB, ZBED4, ZNF391, BANK1, AGO4, CNOT1, PAFAH1B1, MAD1L1, DAG1, DDHD2, KLHDC8B, ARL17A, NEMP1, ZSCAN16, ZKSCAN7, LSM1, TTC14, SCAF1, AREL1, GRIN2A, GNL3, IPO13, TMEM127, SFMBT1, SUGP1, GATAD2A, YIF1A, BTN3A3, NEK4, ZNF165, ZSCAN26, GMPPB, BTN3A2, TAOK2, NDUFA2, DDR1, SLC29A2, ITIH4, BAK1, NAGA, MAPK3, OGFOD2, TUBB, NAT8, THAP3, HTT, AP3B2, COA8, FANCL, PLCL1, MFAP3, ZSCAN23, MICB, SF3B1, BLTP1, ZKSCAN8, C4A, IRF3, RFTN2, NKAPL, ZFYVE21, PCDHA8, NR2C2AP, PCDHAC1, OLA1, CYP7B1, REEP2, PCDHA2, PPP1R13B, KIZ, ZNF804A, ZBTB9, HSPA1L, MC1R, ZDHHC5, CNNM2, ZNF322, C4orf33, L3MBTL2, ABCB1, PDIA3, TRMT61A, TIE1, PCDHA3, CEBPZ, DNPH1, DLST, DGKI, INO80E, NRDC, ALAS1, CAMKV, ZSCAN31, LRRC57, PCDHA11, IFT57, MRPS33, PACSIN3, GMIP, FURIN, TMEM42, ZNF197, CUL4A, HSPA1B

Column: 41467_2024_48153_MOESM5_ESM.xlsx-Supplementary_Data_2-Unnamed_1
Genes (121): SPCS1, ZSCAN31, CNOT1, PTBP2, LY6H, TAOK2, ELAC2, HTT, NMB, CENPM, SCAF1, PAFAH1B1, CAMKV, MAPT, THAP3, FANCL, ATXN7, MRPS30, CUL4A, BANK1, ZNF276, SZT2, NKAPL, MAPK3, ZDHHC2, TIE1, SCAND3, STAB1, TTYH3, MFAP3, COA8, AP3B2, ZDHHC5, ARL3, YIF1A, LSM1, TRMT61A, UFSP1, UBE4A, STK4, STAG1, ATG13, INO80E, TTC14, LYZL4, SFMBT1, PCDHA11, DGKI, SUGP1, DAG1, IFT57, AGO4, REEP2, ZNF184, B3GAT1, CYP7B1, ID1, PPIP5K1, PCDHAC1, ZKSCAN7, UBTF, KDM4A, MAD1L1, ZNF165, PLEC, GRIN2A, PPT2, CCDC25, KCNN3, PIDD1, MRPS33, PLCB2, KIZ, EHMT2, ASB3, PACSIN3, C4orf33, KLHDC8B, ABCB1, HSPA1B, PRKD3, RABEP1, YWHAB, RPL12, LRRC57, DLST, NRDC, OGFOD2, B3GLCT, BLTP1, TRIM27, TUBB, SPATS2L, OLA1, ZNF804A, GATAD2A, BTN3A2, GIGYF2, CNNM2, TMEM127, ZSCAN9, DNPH1, SNAP91, STIMATE, SNX19, TMED4, NEMP1, NAT8, RNASEH2C, CHRNA2, FURIN, NAGA, ZNF391, GNL3, WDR73, EP300, RFTN2, ZBTB9, TMEM42, GABRA2, ZBED4

Column: 41467_2024_48153_MOESM6_ESM.xlsx-Supplementary_Data_3-Unnamed_1
Genes (169): ZNF627, LRGUK, PRKG1, RGS6, STAT6, ATG13, DGKI, AGBL4, SPCS1, FBXO10, DDX27, DPP4, TTC14, AKAP6, HECTD1, GNL3, TMEM127, PCNX1, ELAC2, STIMATE, EIF5, CUL4A, LCP2, NCAPD3, BLTP1, GSTO1, CACNB2, NRDC, NFKB1, C4A, ANKK1, TRIM26, ZNF334, AGO4, LRRC57, HPR, KIAA1755, CHMP1A, ZSCAN26, SMG6, DDHD2, GATAD2A, RAMAC, RBM26, ABCF1, TTYH3, RFTN2, SGIP1, TIE1, LRRFIP2, CNNM3, ANP32E, TNFRSF14, ID1, PALS2, ZSCAN12, NOLC1, MRPS30, VPS41, INO80E, KIZ, BTN3A2, SERPING1, YIF1A, REEP2, CHRNA5, ZKSCAN3, TBC1D15, TACC1, HSPA1A, AIF1, METAP1D, STK4, TYW1B, PLEC, ZNF804A, SLC12A5, FAM221A, NEK1, BANK1, PLCB2, CLCN3, STAB1, BTN2A1, PPT2, FREM2, IREB2, LRRC4B, ACTR5, SCAF1, OGFOD2, SLC39A12, KIAA0040, FURIN, CYP7B1, ITPR3, RHNO1, BTBD1, ZBTB22, MAD1L1, STAMBP, ZBTB9, HSPA1L, CNTN4, KDM4A, ABCB1, ZSCAN9, CNNM2, CNOT1, SLCO4C1, SSBP2, EIF2B1, WDR73, LRFN5, EP300, CHRNA2, SGCD, PCDHAC1, TRMT61A, NAT8, PTBP2, SNAP91, NAGA, IFT57, ERCC8, DLX1, ZNF322, PLCL2, PRKD3, NMD3, B3GAT1, PGM3, PACSIN3, EMB, TRPT1, SCAND3, ADIPOR2, SOX7, SLC9B1, UBTF, WHR1, AP3B2, ZNF276, ARHGAP44, TUBB, DLST, ZBED4, PRKD1, SZT2, TRIM27, ABR, FHL5, ATXN7, PGAP1, SACK1D, GRIN2A, TNKS, DIS3L2, SATB2, B3GLCT, CAPZA2, NR4A2, NKAPL, FANCL, ZFYVE21, KLHDC8B, NMB, SNX19, TCAP
